Paper: PMC9588224
Source: Rummagene, which extracts columns of genes from supplementary tables. Genes are given as human symbols even where the study used another organism, and not in the table's order.

Column: 41077_2022_Article_231.nxml--Participants
Caption: aElements from Cheng et al. (2016) Table **3**  Study participants’ prior work experience and simulator training experienceST1ST2ST3ST4ST5ST6ST7ST8ST9ST10ST11ST12ST13ST14ST15ST16ST17ST18ST19ST20
Genes (14): IL24, MMP11, CRYBG1, RECK, CDK2AP1, CADM1, KLF6, ST13, DENND2B, CD82, ST14, ST7, ST18, SDCBP
